Paper: PMC9897195
Gene lists read by software from the paper's tables and supplementary files (Rummagene). Names were converted to human gene symbols, whatever the organism studied; row order is not kept.

Column: fcac307.nxml--Gene_name
Caption: comparison with the standard curve. Primers for 12 cytokine and chemokine genes were used (**Table 2**)  Primers for the qRT-PCRTNFIL-6IL-10IL-33CXCL1CXCL3CXCL9CXCL13CCL2CCL6CCL12CCL19
Genes (9): CXCL13, CCL19, CXCL3, TNF, IL6, IL10, CXCL1, CXCL9, CCL2
